Paper: PMC9636548 (part 4 of 5)
Gene lists read by software from the paper's tables and supplementary files (Rummagene). Names were converted to human gene symbols, whatever the organism studied; row order is not kept.

Column: mmc19.xlsx-SFig12A_Venn_DEpP_AmAc_Mouse-GeneName; mmc19.xlsx-S_Fig12B_Venn_DEpP_AmAc_Human-GeneName; mmc19.xlsx-S_Fig12C_Venn_DEpP_6h_24h_Human-GeneName; mmc19.xlsx-S_Fig12D_Venn_DEpP_6h_24h_Mouse-GeneName; mmc19.xlsx-S_Fig12E_Venn_DEpP_Any_Am_E-GeneName; and 4 more
Caption: S5, S6, S7, S8, S9, S10, S11, S12, S13, S14, S15, S16, S17, S18, **S19**  Table S19. Venn diagrams comparing DEpP/DPPS in AmAc myotubes and mouse & human skeletal muscle with exercise, related to Figure 5
Genes (1499): AAK1 AAMDC AARS1 ABCC1 ABCC5 ABCD2 ABCF1 ABHD16A ABL2 ABLIM1 ABLIM2 ABLIM3 ABRAXAS1 ABRAXAS2 ACACA ACACB ACAD9 ACADVL ACAP2 ACE ACIN1 ACTA2 ACTL6A ACTN2 ACTN3 ACTR10 ADAM17 ADAMTS15 ADAMTS4 ADCY9 ADD1 ADGRA2 ADGRV1 ADSS1 AFAP1 AFAP1L1 AFDN AFG2A AGAP1 AGFG1 AHCTF1 AHNAK AHNAK2 AIMP2 AK1 AKAP1 AKAP12 AKAP13 AKAP6 AKT1 AKT1S1 AKT2 ALDOA ALG9 ALPK2 ALPK3 ALS2 AMOT AMOTL1 AMPD1 ANK1 ANK2 ANK3 ANKRD11 ANKRD2 ANXA6 ANXA7 AP3D1 AP4B1 AP4E1 APBA3 APOA4 APPL1 APTX ARAF AREL1 ARFGAP2 ARFGEF1 ARFGEF2 ARGLU1 ARHGAP1 ARHGAP12 ARHGAP17 ARHGAP18 ARHGAP21 ARHGAP29 ARHGAP45 ARHGAP5 ARHGDIA ARHGEF1 ARHGEF12 ARHGEF17 ARHGEF18 ARHGEF2 ARHGEF5 ARHGEF7 ARID1A ARL6IP6 ARPP19 ARPP21 ARVCF ASAP1 ASAP3 ASB2 ASB3 ASPSCR1 ASXL2 ATAD1 ATAD2B ATE1 ATG2A ATG2B ATG9A ATL2 ATN1 ATP1A2 ATP2A1 ATP2B1 ATP2B2 ATP2B3 ATP8A1 ATRX ATXN1L ATXN2 ATXN2L AUP1 BAD BAG3 BAG6 BAIAP3 BAK1 BASP1 BAZ1B BBX BCAS3 BCKDHA BCL2L12 BCL2L13 BCL6 BCLAF1 BCR BEST3 BET1 BEX2 BICD2 BIN1 BIRC6 BLTP1 BLTP3A BNIP3 BNIP3L BOD1L1 BOLA1 BORCS6 BRAF BRAP BRAT1 BRD7 BSDC1 C10orf71 C2CD2 C2CD5 C5AR1 C5orf15 CA14 CA3 CACNA1S CACNB1 CACTIN CALD1 CALM1 CAMK2A CAMK2B CAMK2D CAMK2G CAMKK1 CAMLG CAMSAP1 CANX CAP2 CAPN3 CAPZA2 CAPZB CASC3 CASKIN2 CASP12 CAST CASZ1 CAVIN1 CAVIN2 CAVIN4 CBFB CBX3 CBX5 CC2D1B CCDC124 CCDC146 CCDC39 CCDC6 CCDC61 CCDC66 CCDC85A CCNC CCNY CCPG1 CCS CCT2 CCT3 CCZ1 CD163 CD248 CD300LB CD33 CDC42BPA CDC42BPB CDIP1 CDK12 CDK14 CDK16 CDKN1A CDKN1B CDKN2AIP CDR2L CENPA CENPV CEP128 CEP170 CEP350 CEP68 CFL2 CHAMP1 CHCHD2 CHCHD3 CHD4 CHD7 CIB2 CIC CKAP4 CKM CLASP1 CLASP2 CLCC1 CLCN1 CLCN7 CLDN5 CLEC16A CLINT1 CLIP1 CLK3 CLK4 CLUH CMKLR1 CMTM4 CMYA5 CNBP CNOT12 CNOT4 CNST COBLL1 COL6A3 COMT COPA CORO6 CPD CPEB3 CPSF1 CPSF7 CRACD CRIP2 CRK CRTC1 CRTC2 CRTC3 CRYAB CRYBG3 CSDC2 CSNK1E CSRP3 CTIF CTNNA1 CTNNB1 CTNND1 CTPS1 CTR9 CTTN CUL4A CUL9 CWC22 CWC27 CYP27A1 DAB2IP DAPK2 DAXX DBN1 DBNDD2 DBNL DCAF10 DCAF11 DCAF6 DCAF8 DCK DCLK1 DCTN1 DCTN4 DCXR DDA1 DDX10 DDX17 DDX20 DDX21 DDX23 DDX27 DDX3X DDX51 DEK DENND1A DENND4B DENND4C DEPTOR DES DFFA DGKZ DHCR7 DHX29 DHX57 DIDO1 DIP2C DIS3L2 DLC1 DLG1 DMD DMTN DMXL1 DNAJA4 DNAJB2 DNAJC1 DNAJC2 DNAJC25 DNM1L DNPH1 DOCK11 DOCK6 DOCK7 DOCK8 DOK1 DPY19L1 DPYSL2 DPYSL3 DST DTNA DUSP26 DUSP29 DVL2 DYNC1I2 DYNC1LI1 DYNC1LI2 DYSF E2F8 EBAG9 EBNA1BP2 ECD ECHDC1 ECM1 EDC3 EEF1D EEF2 EEF2K EEPD1 EHBP1L1 EHD2 EI24 EIF2B5 EIF3A EIF3B EIF3C EIF3G EIF4B EIF4EBP1 EIF4EBP2 EIF4ENIF1 EIF4G1 EIF4G2 EIF4G3 EIF5 EIF5B EMILIN2 EML1 EML4 ENAH ENO1 ENO3 ENSA EP400 EPB41 EPB41L1 EPB41L2 EPB41L3 EPHA2 EPN2 EPS15 ERBIN ERC1 ERCC5 ERG ESRRA ESYT1 ESYT2 EXOC1 EXOC4 EXOC7 EXOSC9 FABP3 FADD FAF1 FAM110B FAM114A2 FAM53C FARP1 FARSB FBN1 FBXO38 FCHO2 FGA FGD4 FGD5 FGD6 FGF13 FHL1 FHL2 FHL3 FHOD1 FHOD3 FILIP1 FILIP1L FKBP3 FKBP8 FLCN FLG2 FLNA FLNB FLNC FMNL1 FNBP1 FNBP1L FNTA FOSL2 FOXC2 FOXO4 FRMPD1 FSD2 FUNDC2 FXR1 FXYD1 FYCO1 FYN GAB1 GAPDH GATAD2B GHR GIGYF1 GIT1 GJA1 GLCCI1 GLYR1 GNL1 GOLGA2 GOLGA3 GOLGA4 GOLGB1 GOLIM4 GOLM2 GORASP2 GPATCH1 GPBP1 GPD1 GPHN GPN1 GPR157 GPRC5B GPS1 GRIP2 GRK2 GTF2I GTPBP1 GYS1 GZF1 H1-1 H1-3 H1-4 H1-5 H2BC12 H2BC14 H2BC3 H2BC9 HBS1L HCFC1 HDAC4 HDAC5 HDAC6 HDAC7 HDAC9 HDGF HDGFL2 HDLBP HEATR6 HECTD1 HERC1 HIVEP2 HLCS HM13 HMGA1 HMGN1 HNRNPA1L2 HNRNPA3 HNRNPC HNRNPD HNRNPH1 HNRNPK HNRNPU HOOK2 HOXC10 HOXC9 HP1BP3 HRC HSP90AB1 HSPA12B HSPA1A HSPA1L HSPA4 HSPB1 HSPB3 HSPB6 HSPB7 HSPB8 HSPBP1 HSPG2 HTATSF1 HTT HUWE1 HYCC1 HYOU1 IBTK ICE1 IFFO2 IFT54 IGF2R IGFN1 IKBKB IMMT INPP5D INPP5F INPPL1 INTS1 IQSEC1 IRAK1 IRF2BP1 IRF2BP2 IRF2BPL IRS1 IRS2 ITGA7 ITGB1BP2 ITGB4 ITSN1 JAK2 JCAD JMJD1C JMY JPH1 JPH2 JPT1 JSRP1 JUN KALRN KANK2 KANK3 KAT7 KCNB1 KCNJ8 KCNN3 KCNQ5 KDM2B KDM4B KDM5C KIAA0930 KIAA1217 KIAA1671 KIDINS220 KIF13A KIF18B KIF1C KIF23 KIF5B KLC1 KLC2 KLC4 KLHL22 KLHL24 KPNA3 KRI1 KSR1 KTI12 KTN1 LAMTOR1 LARP1 LARP1B LARP4 LARP4B LARP7 LCP1 LDB3 LDLRAP1 LEMD2 LGALSL LIG3 LIMA1 LIMCH1 LIMD1 LIN37 LLGL1 LMCD1 LMNA LMNB1 LMNB2 LMNTD1 LMO7 LMOD1 LMOD2 LMOD3 LMTK2 LNPEP LPAR1 LPIN1 LPIN2 LRBA LRCH3 LRP1 LRPAP1 LRPPRC LRRC45 LRRC47 LRRC49 LRRFIP1 LSM14A LSMEM1 LUC7L3 LUZP1 LYSMD1 MACF1 MAF1 MAP1A MAP1B MAP1S MAP2 MAP2K1 MAP2K2 MAP2K4 MAP2K6 MAP3K20 MAP3K4 MAP4 MAP4K3 MAP4K4 MAP7D1 MAPK1 MAPK12 MAPK14 MAPK3 MAPK9 MAPKAPK2 MAPRE1 MAPRE2 MAPRE3 MAPT MARCHF7 MARCHF8 MARCKS MARCKSL1 MARK2 MARK3 MAST1 MAST2 MAST4 MATR3 MAVS MB21D2 MBP MCC MCM2 MCRIP1 MDFIC MECP2 MED1 MED13L MEF2A MEF2C MEF2D MEPCE METAP2 MFF MGRN1 MIA2 MIA3 MICAL3 MICALL1 MIDEAS MIEF1 MIEF2 MIER1 MIGA2 MINDY1 MINDY2 MINK1 MIS18A MKI67 MKNK1 MKNK2 MKRN2 MLF1 MLIP MLXIPL MMGT1 MOCS2 MON1A MPHOSPH10 MPRIP MRC2 MSH6 MSRB3 MTA1 MTA2 MTCL1 MTDH MTFP1 MTFR1L MTHFD1 MTM1 MTMR6 MTOR MTRES1 MUL1 MVB12A MVB12B MYBBP1A MYBL2 MYBPC1 MYBPC2 MYBPH MYCBP2 MYCT1 MYH1 MYH13 MYH2 MYH3 MYH4 MYH7 MYH9 MYL1 MYL11 MYLK MYLK2 MYLK3 MYLK4 MYO18A MYO18B MYO5A MYO9A MYOM1 MYOM2 MYOM3 MYOT MYOZ1 MYOZ3 MYPN NAA30 NAA38 NAB2 NACA NARS1 NCBP1 NCK1 NCOA1 NCOA5 NDE1 NDRG1 NDRG2 NDRG3 NDUFV3 NEB NEDD1 NEDD4 NEDD8 NEFH NEK3 NEK4 NEK9 NEMF NES NEXN NF1 NFATC1 NFIA NFIB NFIL3 NFIX NHERF1 NME2 NOL3 NOLC1 NOP2 NOP56 NOS1 NOS3 NOSTRIN NPEPL1 NPEPPS NR3C1 NR4A1 NRAP NRBP1 NRDC NSFL1C NUCB1 NUCKS1 NUCLEOLIN NUDT19 NUFIP2 NUMA1 NUP153 NUP155 NUP188 NUP214 NUP98 OBSCN OCIAD1 OCSTAMP OGDH OGFR OPTN OSBP OSBPL11 OSBPL1A OSBPL6 OSBPL8 OSBPL9 OTUD4 OTUD7B OXR1 OXSR1 P2RY2 PABIR1 PACS2 PACSIN3 PADI2 PAIP1 PAK2 PALLD PALM PALM2AKAP2 PALMD PANK4 PANX1 PARN PARP3 PARVA PAXBP1 PBRM1 PBXIP1 PCBP1 PCDH1 PCDH12 PCIF1 PCM1 PCNT PCYOX1 PCYT1A PCYT1B PDAP1 PDCD11 PDCD4 PDE4A PDE4B PDE4D PDE6C PDHA1 PDHA2 PDIA6 PDLIM1 PDLIM3 PDLIM5 PDLIM7 PDS5B PEAK1 PEBP1 PERM1 PEX10 PEX16 PFKL PFKM PGAM1 PGAM2 PGK1 PGM1 PGP PGRMC2 PHACTR4 PHC3 PHF10 PHF14 PHF2 PHIP PHKA1 PHKA2 PHKB PHLDB1 PHRF1 PI4K2A PI4KB PIP5K1A PKM PKN2 PLA2G4C PLAA PLCB3 PLCL1 PLCL2 PLEC PLEKHF2 PLEKHH2 PLEKHM2 PLEKHO2 PLIN4 PLN PLPP1 PLPP6 PLPP7 PLXDC2 PML PNISR PNN PNPLA6 PNPLA7 POGZ POLL POLR2A POPDC1 PPFIA1 PPFIBP1 PPHLN1 PPIG PPIP5K1 PPM1A PPM1G PPM1J PPME1 PPP1R12A PPP1R12B PPP1R14A PPP1R14C PPP1R16A PPP1R18 PPP1R1A PPP1R1C PPP1R2 PPP1R3A PPP1R3C PPP1R7 PPP2R3A PPP2R5A PPP2R5C PPP2R5D PPP3CA PPP3CB PPP3CC PPP4R2 PPP6R2 PRAG1 PRDM2 PRICKLE1 PRKAA1 PRKAA2 PRKAB2 PRKAG2 PRKAR1A PRKAR2A PRKCA PRKCE PRKRA PROB1 PRP4K PRPF40A PRR12 PRR14 PRR33 PRRC2A PRRC2B PRRC2C PRUNE2 PRX PSIP1 PSMA5 PSMC3 PSMD1 PSMD11 PSMD2 PSMF1 PSPH PTDSS1 PTDSS2 PTGES3L PTMS PTPN11 PTPN12 PTPN14 PTPN21 PTPRC PUM2 PURB PXN PYGB PYGM PYGO2 QKI R3HDM1 R3HDM2 RAB11FIP1 RAB12 RAB14 RAB18 RAB2B RAB3GAP2 RAB40C RABGEF1 RABL6 RAD23A RAD23B RAF1 RAI1 RANBP10 RANBP2 RANBP3 RANGAP1 RAPGEF1 RAPGEF2 RASA4B RASGRF2 RASGRP2 RB1CC1 RBBP6 RBM10 RBM20 RBM25 RBM26 RBM39 RBMX RBMXL1 RBSN RC3H2 RCOR1 RCSD1 RDX REEP1 RELT REM1 REPS1 RER1 RETREG1 RETREG2 RFC1 RFC2 RGCC RGS3 RHBDF2 RIC1 RIOX1 RIPOR1 RNF123 RNF169 RNF31 RNMT RNPC3 ROCK2 RPAP3 RPL10A RPL15 RPL19 RPL34 RPL6 RPLP0 RPLP1 RPN1 RPS14 RPS2 RPS27 RPS6 RPS6KA1 RPS6KA2 RPS6KA3 RPS6KA5 RPS6KB1 RPS6KB2 RPTOR RRAD RRAGC RRAGD RRP9 RSRC2 RTKN RTN2 RTN4 RUFY1 RUNDC3A RXRB RYBP RYR1 S100A13 SAAL1 SACK1B SACK1H SACS SAFB SAMD11 SAMD4A SAMM50 SAP130 SARAF SART1 SCAF1 SCAPER SCARF2 SCLT1 SCN4A SCRIB SCRN2 SDC2 SEC16A SEC22B SEC31A SEC31B SEC62 SECISBP2 SENP7 SEPTIN11 SEPTIN2 SEPTIN7 SEPTIN9 SERBP1 SETD2 SETD3 SF1 SF3B2 SFMBT1 SFR1 SGCD SGTA SH2B1 SH2B3 SH3BP4 SH3BP5L SH3KBP1 SH3PXD2A SH3RF2 SHANK3 SHC1 SHROOM4 SIK2 SIPA1L1 SIRAL2 SIRT2 SLAIN2 SLC12A2 SLC15A4 SLC16A1 SLC16A3 SLC16A7 SLC20A2 SLC25A11 SLC25A4 SLC25A46 SLC26A11 SLC26A6 SLC2A4 SLC33A1 SLC35F6 SLC38A1 SLC41A3 SLC43A2 SLC4A4 SLC4A7 SLC66A2 SLC9A7 SLITRK4 SLK SLX9 SMARCA4 SMARCAD1 SMARCC2 SMCR8 SMG7 SMG8 SMG9 SMPX SMTN SMTNL1 SMTNL2 SMYD2 SNAP29 SND1 SNTA1 SNTB1 SNX1 SNX3 SORBS1 SORBS2 SORBS3 SOX6 SP1 SPAG9 SPART SPECC1 SPECC1L SPEG SPEN SPICE1 SPR SPRY2 SPTAN1 SPTB SPTBN1 SQSTM1 SRA1 SRL SRP14 SRP72 SRPK2 SRRM1 SRRM2 SRRT SRSF1 SRSF11 SRSF3 SRSF4 SRSF5 SRSF6 SRSF7 SSB SSH1 STAG2 STAT5B STAU2 STBD1 STIM1 STIM2 STK11IP STK3 STMN1 STOM STON2 STRN3 STUB1 STX12 STX4 STX7 STXBP5 STYX SUDS3 SUGP1 SUMO1 SUN1 SUN2 SVIL SYDE1 SYMPK SYNC SYNE1 SYNE2 SYNJ1 SYNM SYNPO SYNPO2 SYNPO2L SYPL2 SZRD1 TAB2 TAB3 TACC1 TACC2 TAF6 TAGLN2 TANC2 TANGO6 TAOK1 TAPT1 TAX1BP1 TBC1D1 TBC1D10B TBC1D15 TBC1D16 TBC1D17 TBC1D24 TBC1D4 TBX15 TBXA2R TCAP TCEA1 TCEA3 TCEAL5 TCF20 TCF4 TCOF1 TCP11L1 TCP11L2 TEAD1 TEX2 TEX264 TFEB TFIP11 TGFBR2 TH THEM6 THOC5 THRAP3 TIMM50 TIMMDC1 TIPRL TJP1 TJP2 TLCD2 TLE3 TLE4 TLN1 TLN2 TMCC1 TMCC2 TMCC3 TMEM100 TMEM11 TMEM119 TMEM184B TMEM245 TMEM38A TMEM41B TMEM63B TMOD4 TMPO TMX1 TNFAIP3 TNIK TNNC2 TNNI1 TNNI2 TNNT3 TNS1 TNS2 TOE1 TOM1 TOM1L1 TOM1L2 TOMM20 TOMM34 TOMM70 TOP2B TOR1AIP1 TP53BP2 TPD52 TPD52L1 TPD52L2 TPI1 TPPP TRA2A TRA2B TRAF6 TRAK2 TRAPPC10 TRAPPC12 TRAPPC9 TRDN TRIM2 TRIM24 TRIM25 TRIM28 TRIM3 TRIM47 TRIM54 TRIM55 TRIP10 TRIP12 TRRAP TSC1 TSC2 TSC22D3 TSC22D4 TSNAX TTC4 TTC7B TTF1 TTF2 TTLL7 TTN TXLNA TXLNB UACA UBA1 UBAP2L UBE2J1 UBE2O UBR3 UBR4 UBR5 UBXN1 UBXN2A UBXN6 UCK1 UCK2 UFD1 UGGT1 UGP2 UIMC1 ULK1 ULK3 UNC45B UQCC4 URI1 USP10 USP15 USP19 USP2 USP20 USP24 USP45 USP47 USP5 USP8 USP9X UTP14A UTRN VAMP2 VAMP3 VAMP5 VAPA VAPB VCAN VDAC1 VIM VIPAS39 VIRMA VPS13D VPS26B VPS4A VPS50 VPS51 VPS72 WAPL WDR33 WDR59 WDR7 WDR77 WFS1 WHAMM WIPF3 WIPI2 WNK1 WNK2 WWP2 XIRP1 XIRP2 XRCC6 XYLT1 YAP1 YBX1 YBX3 YTHDC1 ZBTB16 ZBTB20 ZC3H12B ZC3H13 ZC3H14 ZC3H18 ZC3H4 ZC3H7B ZC3HC1 ZDHHC5 ZEB1 ZFP36 ZFP36L1 ZFP36L2 ZFR ZFYVE16 ZFYVE19 ZFYVE26 ZMYM4 ZNF48 ZNF516 ZNF592 ZNF609 ZNF768 ZNF830 ZSWIM8 ZYX

Column: mmc19.xlsx-S_Fig_12B_Venn_DPPS_AmAc_Human-GeneName; mmc19.xlsx-S_Fig_12C_DPPS_6h_24h_Human-GeneName
Genes (517): AAK1 ABCF1 ABLIM1 ABLIM2 ABLIM3 ACACA ACACB ACAD9 ACADVL ACE ACIN1 ACTA2 ADAMTS4 AFAP1L1 AFDN AHNAK AKAP1 AKAP13 AKAP6 AKT1S1 ALG9 ALPK3 AMOT AMPD1 ANK2 ANKRD2 ANXA7 AP3D1 APPL1 ARFGEF1 ARHGAP12 ARHGAP21 ARHGAP45 ARHGDIA ARHGEF1 ARHGEF17 ARHGEF18 ARHGEF2 ARHGEF7 ARK2N ARPP19 ARPP21 ARVCF ASAP3 ASB3 ATG2A ATP2B2 ATP8A1 ATXN2L AUP1 BAG3 BCAS3 BCKDHA BIN1 BMERB1 BNIP3L C10orf71 C12orf43 CALD1 CAMK2A CAMK2B CAMK2G CAMKK1 CAMLG CAP2 CAPZB CAST CAVIN1 CAVIN2 CAVIN4 CC2D1B CCDC124 CCS CD33 CDK16 CEP128 CEP170 CEP68 CLASP1 CLASP2 CLDN5 CLIP1 CMYA5 CNBP CNST CORO6 CRIP2 CRTC1 CRTC3 CRYAB CRYBG3 CSDC2 CSRP3 CTIF CTNNB1 CTNND1 CUL4A DAPK2 DBNL DCLK1 DCTN4 DDX17 DDX20 DEPTOR DES DGKZ DHCR7 DHX29 DHX57 DIP2C DMD DMTN DNAJC25 DNPH1 DOCK6 DOCK7 DPYSL2 DPYSL3 DTNA DUSP26 DYNC1LI2 E2F8 ECHDC1 EEF2 EEF2K EHBP1L1 EI24 EIF3A EIF4B EIF4ENIF1 EIF4G1 EIF5B EMILIN2 EML1 ENAH ENSA EPB41 ERG ESYT2 EXOC1 EXOC7 FABP3 FAM110B FAM241B FAM53C FARP1 FARSB FGD5 FGF13 FHL1 FHL3 FHOD1 FHOD3 FILIP1 FILIP1L FKBP3 FKBP8 FLNA FLNB FLNC FMNL1 FNBP1 FNTA FUNDC2 FXR1 FYN GAPDH GHR GOLGA4 GPHN GRIP2 GYS1 HBS1L HDLBP HERC1 HIVEP2 HNRNPA1L2 HNRNPA3 HNRNPD HOOK2 HSPA12B HSPA1L HSPB1 HSPB6 HSPB7 HSPB8 HTATSF1 HTT HUWE1 IGF2R IMMT INPP5D IQSEC1 IRS1 IRS2 ITGB1BP2 ITSN1 JPH1 JPH2 JSRP1 KALRN KANK2 KANK3 KCNB1 KCNN3 KIAA0930 KIAA1217 KIAA1671 KIF1C KLHL24 KPNA3 LARP1 LARP4B LDB3 LDLRAP1 LEMD2 LIMCH1 LIMD1 LMCD1 LMO7 LMOD1 LMOD2 LMOD3 LNPEP LPIN1 LRCH3 LRRC47 LRRC49 LSM14A LUZP1 MAP1S MAP2 MAP2K4 MAP3K20 MAP4 MAP4K3 MAP7D1 MAPK12 MAPK14 MAPKAPK2 MAPRE3 MAPT MARCHF7 MARCKS MARK2 MARK3 MAST1 MAST4 MBP MDFIC MEF2D MFF MICAL3 MICALL1 MINK1 MLIP MLXIPL MRC2 MTDH MTFR1L MTM1 MTOR MUL1 MYBPC1 MYBPC2 MYCBP2 MYCT1 MYH13 MYLK MYLK2 MYLK3 MYO18A MYO18B MYOM1 MYOM2 MYOT MYOZ1 MYOZ3 MYPN NACA NARS1 NCK1 NCOA5 NDE1 NDRG2 NEB NEDD1 NEDD8 NEXN NFATC1 NFIB NFIX NOS1 NOSTRIN NR3C1 NRAP NRDC NUCLEOLIN NUP214 OBSCN OPTN OSBP OSBPL11 OSBPL6 OSBPL9 OXR1 OXSR1 PALM PALM2AKAP2 PALMD PARN PARVA PAXX PBXIP1 PCM1 PCYOX1 PCYT1A PDAP1 PDE4A PDE4B PDE4D PDHA1 PDHA2 PDLIM1 PDLIM3 PDLIM5 PDLIM7 PERM1 PEX10 PEX16 PFKM PGAM2 PHKA1 PHKA2 PHKB PHLDB1 PIP5K1A PLA2G4C PLCB3 PLCL1 PLEC PLEKHF2 PLIN4 PLN PLPP7 PNN PNPLA6 POGZ PPFIA1 PPM1A PPP1R12B PPP1R14A PPP1R14C PPP1R16A PPP1R1A PPP1R1C PPP1R3A PPP2R3A PPP2R5A PPP2R5D PPP3CB PPP3CC PRAG1 PRKAA2 PRKAG2 PRKAR2A PRKRA PROB1 PRRC2A PSMD11 PTDSS2 PTPN11 PXN PYGB RAB12 RAB2B RABGEF1 RANBP2 RAPGEF1 RAPGEF2 RASA4B RASGRF2 RCSD1 REEP1 REPS1 RIPOR1 RLIG1 RNF123 RNF31 ROCK2 RPL34 RPS6KA3 RPS6KB1 RPS6KB2 RPTOR RRAGC SAMM50 SDC2 SEC22B SENP7 SEPTIN9 SERBP1 SETD3 SH3KBP1 SH3RF2 SHANK3 SHROOM4 SLAIN2 SLC12A2 SLC16A1 SLC16A7 SLC20A2 SLC25A4 SLC25A46 SLC38A1 SLC41A3 SLC43A2 SLC66A2 SMTN SMTNL1 SMTNL2 SNAP29 SNTB1 SORBS1 SPAG9 SPEG SPR SPTB SQSTM1 SRRM1 SRRM2 SSH1 STAU2 STBD1 STIM1 STMN1 STOM STUB1 STYX SUN1 SVIL SYNE1 SYNE2 SYNM SYNPO SYNPO2 SYNPO2L TAB2 TACC2 TAOK1 TBC1D1 TBC1D10B TBC1D15 TBC1D24 TBC1D4 TBX15 TBXA2R TEAD1 TFEB TH THEM6 THOC5 TIMMDC1 TJP1 TJP2 TLE3 TMCC2 TMCC3 TMEM100 TMEM38A TMPO TNIK TNNI1 TNNT3 TNS1 TOM1 TOM1L2 TOMM20 TPD52L1 TPPP TRA2B TRAPPC12 TRDN TRIM3 TRIP10 TSC2 TTN UBAP2L UBE2O UBR4 UCK1 ULK1 UNC45B URI1 USP19 USP2 USP24 USP8 VAPA VAPB VIM VIPAS39 VPS50 WFS1 WHAMM WIPF3 WNK1 XIRP1 XIRP2 YBX3 ZC3H12B ZC3H18 ZFP36 ZFYVE26 ZNF830 ZSWIM8 ZYX

Column: mmc19.xlsx-S_Fig_9D_DPPS_6h_24h_Mouse-Human_GeneNames
Genes (114): ACACA ACIN1 AFDN AHNAK AKAP13 AKT1S1 ALPK3 ANK2 ARHGDIA ARHGEF2 ARK2N BAG3 CAMK2B CAP2 CAPZB CAVIN1 CAVIN2 CLASP2 CRYAB CSRP3 DAPK2 DDX17 EIF4B EIF4G1 ESYT2 FHOD1 FLNC GPHN HNRNPA3 HSPB1 HSPB8 HTATSF1 HUWE1 IRS1 JPH2 KIF1C LARP1 LDLRAP1 LEMD2 LMOD2 LNPEP MAPK14 MAPKAPK2 MAPT MARCKS MFF MICALL1 MTDH MTOR MYLK NDRG2 NEXN NFIB NFIX NOS1 NRAP OSBPL11 OSBPL9 OXSR1 PCM1 PCYT1A PDE4A PDHA1 PDLIM1 PHKA1 PHLDB1 PLEC PLEKHF2 PLPP7 PNN PPP1R14A PPP2R5A PRKAA2 RAPGEF2 RCSD1 RIPOR1 RPS6KB2 RPTOR SERBP1 SLC12A2 SLC16A1 SLC20A2 SLC25A4 SMTN SMTNL2 SNAP29 SPAG9 SPEG STBD1 STIM1 STMN1 SVIL SYNM SYNPO SYNPO2 SYNPO2L TAOK1 TBC1D1 TBC1D10B TFEB THOC5 TNNT3 TRA2B TSC2 TTN UBAP2L USP24 VAPA VIM VIPAS39 WIPF3 XIRP1 YBX3 ZFP36

Column: mmc14.xlsx-S_Fig9B_Calcium_Signaling-Genes_in_the_Calcium_Signaling_network
Caption: reproducibility (Tables S2, S3, S4, S5, S6, S7, S8, S9, S10, S11, S12, S13, **S14**)  Table S14. Exercise heatmaps, related to Figure 4
Genes (65): ACTA1 ACTC1 ASPH ATP2A1 ATP2A2 ATP2B1 ATP2B2 ATP2B3 CACNA1S CACNB1 CACNB4 CAMK2A CAMK2B CAMK2D CAMK2G CAMKK1 CASQ1 CASQ2 CHP1 CHRND CREB1 EP300 HDAC1 HDAC11 HDAC2 HDAC4 HDAC6 ITPR1 MAPK1 MAPK3 MEF2A MEF2D MYH1 MYH11 MYH13 MYH2 MYH3 MYH4 MYH6 MYH7 MYH7B MYH8 MYH9 MYL1 MYL2 MYO18A MYO18B NFATC1 NFATC2 PNCK PPP3CA PPP3CB PPP3CC PRKACB PRKAG2 PRKAR1A PRKAR2A PRKAR2B RYR1 TNNC2 TNNI1 TNNI2 TNNT1 TNNT3 TRDN

Column: mmc14.xlsx-S_Fig9B_AMPK_Signaling-Genes_in_the_AMPK_Signaling_network
Caption: reproducibility (Tables S2, S3, S4, S5, S6, S7, S8, S9, S10, S11, S12, S13, **S14**)  Table S14. Exercise heatmaps, related to Figure 4
Genes (57): ACACA ACACB ADRB2 ADRB3 AK1 AK2 AK3 AKT1S1 CHRND CKM CREB1 CRTC2 EEF2 EEF2K EIF4EBP1 EP300 FOXO1 FOXO4 GYS1 IRS1 IRS2 LIPE MAPK1 MAPK12 MAPK14 MTOR NOS3 PFKFB1 PFKL PFKM PPM1A PPM1G PPM1J PPP2R3A PPP2R5A PPP2R5D PRKAA1 PRKAA2 PRKAB2 PRKACB PRKAG2 PRKAG3 PRKAR1A PRKAR2A PRKAR2B RAB7A RPS6KB1 RPTOR SLC2A4 SMARCA4 SMARCC1 SMARCC2 STIM1 TBC1D1 TSC1 TSC2 ULK1

Column: mmc14.xlsx-S_Fig9B_SNARE-Genes_in_the_SNARE_Signaling_Pathway_network
Caption: reproducibility (Tables S2, S3, S4, S5, S6, S7, S8, S9, S10, S11, S12, S13, **S14**)  Table S14. Exercise heatmaps, related to Figure 4
Genes (35): ADCY9 CACNB1 CACNB4 CAMK2A CAMK2B CAMK2D CAMK2G DNAJC5 HSPA8 MYH1 MYH11 MYH13 MYH2 MYH3 MYH4 MYH6 MYH7 MYH7B MYH8 MYH9 MYL1 MYL2 MYO18A MYO18B PRKACB PRKAG2 PRKAR1A PRKAR2A PRKAR2B RAB7A SGTA SNAP29 SYN1 SYT14 VAMP3

Column: mmc14.xlsx-S_Fig9B_P38_MAPK_signaling-Genes_in_the_p38_MAPK_Signaling_network
Caption: reproducibility (Tables S2, S3, S4, S5, S6, S7, S8, S9, S10, S11, S12, S13, **S14**)  Table S14. Exercise heatmaps, related to Figure 4
Genes (28): CREB1 DAXX EEF2K FADD HMGN1 HSPB1 HSPB3 HSPB7 IRAK1 MAP2K4 MAP2K6 MAPK12 MAPK14 MAPKAPK2 MAPT MEF2A MEF2D MKNK1 MKNK2 PLA2G4A PLA2G4C RPS6KA2 RPS6KA3 RPS6KA5 RPS6KB1 RPS6KB2 TAB2 TRAF6

Column: mmc14.xlsx-S_Fig9B_mTOR_Signaling-Genes_in_the_mTOR_Signaling_network
Caption: reproducibility (Tables S2, S3, S4, S5, S6, S7, S8, S9, S10, S11, S12, S13, **S14**)  Table S14. Exercise heatmaps, related to Figure 4
Genes (47): AKT1S1 DGKZ EIF3A EIF3B EIF3C EIF3J EIF3L EIF4B EIF4EBP1 EIF4EBP2 EIF4G1 EIF4G2 EIF4G3 FNBP1 IRS1 MAPK1 MAPK3 MTOR PPM1J PPP2R3A PPP2R5A PPP2R5D PRKAA1 PRKAA2 PRKAB2 PRKAG2 PRKAG3 PRKCA PRKCB PRKCD PRKCQ PRKD1 PRKD3 RICTOR RPS10 RPS17 RPS2 RPS6 RPS6KA2 RPS6KA3 RPS6KA5 RPS6KB1 RPS6KB2 RPTOR TSC1 TSC2 ULK1

Column: mmc14.xlsx-S_Fig9B_Glycolysis_Signaling-Genes_in_the_Glycolysis_I_network
Caption: reproducibility (Tables S2, S3, S4, S5, S6, S7, S8, S9, S10, S11, S12, S13, **S14**)  Table S14. Exercise heatmaps, related to Figure 4
Genes (11): ALDOA ENO1 ENO3 GAPDH GPI PFKL PFKM PGAM2 PGK1 PKM TPI1

Column: mmc14.xlsx-S_Fig9B_APRIL_signaling-Genes_in_the_April_Mediated_Signaling_network
Caption: reproducibility (Tables S2, S3, S4, S5, S6, S7, S8, S9, S10, S11, S12, S13, **S14**)  Table S14. Exercise heatmaps, related to Figure 4
Genes (11): IKBKE JUN MAP2K4 MAPK1 MAPK12 MAPK14 MAPK9 NFATC1 NFATC2 NFKB1 TRAF6

Column: mmc14.xlsx-S_Fig9B_ILK_Signaling-Genes_in_the_ILK_Signaling_network
Caption: reproducibility (Tables S2, S3, S4, S5, S6, S7, S8, S9, S10, S11, S12, S13, **S14**)  Table S14. Exercise heatmaps, related to Figure 4
Genes (52): ACTA1 ACTC1 ACTN2 ACTN3 CFL2 CREB1 CTNNB1 FLNA FLNB FLNC FNBP1 ILK IRS1 IRS2 JUN MAP2K4 MAP2K6 MAPK1 MAPK12 MAPK3 MAPK9 MTOR MYH1 MYH11 MYH13 MYH2 MYH3 MYH4 MYH6 MYH7 MYH7B MYH8 MYH9 MYL1 MYL2 MYO18A MYO18B NACA NFKB1 PARVA PPM1J PPP1R12A PPP1R14B PPP2R3A PPP2R5A PPP2R5D PXN RICTOR RPS6KA5 TESK1 TGFB1I1 VIM

Column: mmc14.xlsx-S_Fig9B_Insulin_Secretion-Genes_in_the_Insulin_Secretion_Signaling_Pathway_network
Caption: reproducibility (Tables S2, S3, S4, S5, S6, S7, S8, S9, S10, S11, S12, S13, **S14**)  Table S14. Exercise heatmaps, related to Figure 4
Genes (57): ABCC9 ADCY9 CACNA1S CACNB1 CACNB4 CAMK2A CAMK2B CAMK2D CAMK2G CREB1 CRTC2 DLD EIF4EBP1 EIF4EBP2 EIF4G1 EIF4G2 EIF4G3 FYN GHR ITPR1 KCNB1 KCNJ8 MAPK1 MAPK12 MAPK14 MAPK3 MTOR PAIP1 PDHA1 PDHA2 PDHX PLCB3 PLCL1 PLCL2 PRKACB PRKAG2 PRKAR1A PRKAR2A PRKAR2B PRKCA PRKCB PRKCD PRKCQ PRKD1 PRKD3 RPS6KA5 RPS6KB1 RPS6KB2 RYR1 SLC2A4 SPCS1 SRP14 SRP72 SSR3 STAT5A STAT5B VAMP3

Column: mmc14.xlsx-S_Fig9B_Autophagy-Genes_in_the_Autophagy_network
Caption: reproducibility (Tables S2, S3, S4, S5, S6, S7, S8, S9, S10, S11, S12, S13, **S14**)  Table S14. Exercise heatmaps, related to Figure 4
Genes (58): AKT1S1 ARNT ATG2A ATG2B ATG9A BAD BIRC6 BNIP3 CDKN1B CHP1 CREB1 DAPK2 FOXO1 GORASP2 IRS1 IRS2 JUN MAP2K1 MAP2K2 MAP2K4 MAPK1 MAPK12 MAPK3 MAPK9 MTOR NFKB1 OPTN PI4K2A PPM1J PPP2R3A PPP2R5A PPP2R5D PPP3CA PPP3CB PPP3CC PRKAA1 PRKAA2 PRKAB2 PRKACB PRKAG2 PRKAG3 PRKAR1A PRKAR2A PRKAR2B PRKCQ RAB7A RAF1 RB1CC1 RIPK2 RPTOR SNAP29 SQSTM1 TFEB TRAF6 TSC1 TSC2 ULK1 WIPI2

Column: mmc14.xlsx-S_Fig9B_Synaptic_long_term-Genes_in_the_Synaptic_Long_Term_Potentiation_network
Caption: reproducibility (Tables S2, S3, S4, S5, S6, S7, S8, S9, S10, S11, S12, S13, **S14**)  Table S14. Exercise heatmaps, related to Figure 4
Genes (41): CAMK2A CAMK2B CAMK2D CAMK2G CHP1 CREB1 EP300 ITPR1 MAP2K1 MAP2K2 MAPK1 MAPK3 PLCB3 PLCL1 PLCL2 PPP1R10 PPP1R11 PPP1R12A PPP1R14A PPP1R14B PPP1R14C PPP1R1A PPP1R3A PPP1R3C PPP1R3D PPP1R7 PPP3CA PPP3CB PPP3CC PRKACB PRKAG2 PRKAR1A PRKAR2A PRKAR2B PRKCA PRKCB PRKCD PRKCQ PRKD1 PRKD3 RAF1

Column: mmc14.xlsx-S_Fig9B_Tight_Junction-Genes_in_the_Tight_Junction_Signaling_network
Caption: reproducibility (Tables S2, S3, S4, S5, S6, S7, S8, S9, S10, S11, S12, S13, **S14**)  Table S14. Exercise heatmaps, related to Figure 4
Genes (46): ACTA1 ACTC1 AFDN ARHGEF2 CLDN5 CPSF1 CTNNA1 CTNNB1 EPB41 HSF1 JUN MARK2 MYH1 MYH11 MYH13 MYH2 MYH3 MYH4 MYH6 MYH7 MYH7B MYH8 MYH9 MYL1 MYL2 MYLK MYO18A MYO18B NFKB1 PPM1J PPP2R3A PPP2R5A PPP2R5D PRKACB PRKAG2 PRKAR1A PRKAR2A PRKAR2B SAFB SPTAN1 TJP1 TJP2 VAMP3 VAPA VASP YBX3

Column: mmc14.xlsx-S_Fig9B_Circadian_Rhythm-Genes_in_the_Circadian_Rhythm_Signaling_network
Caption: reproducibility (Tables S2, S3, S4, S5, S6, S7, S8, S9, S10, S11, S12, S13, **S14**)  Table S14. Exercise heatmaps, related to Figure 4
Genes (54): ADCY9 AKT1S1 ARAF BRAF CACNA1S CACNB1 CACNB4 CAMK2A CAMK2B CAMK2D CAMK2G CIRBP CREB1 EIF4EBP1 EIF4EBP2 FYN HSF1 ITPR1 MAP2K1 MAP2K2 MAP2K4 MAP2K6 MAPK1 MAPK3 MKNK1 MKNK2 MTOR NFIL3 NOS1 NR3C1 PLCB3 PLCL1 PLCL2 PRKAA1 PRKAA2 PRKAB2 PRKACB PRKAG2 PRKAG3 PRKAR1A PRKAR2A PRKAR2B PRKCA PRKCB PRKCD PRKCQ PRKD1 PRKD3 PRKG2 RAF1 RPS6KA5 RPTOR RYR1 SMARCC2

Column: mmc14.xlsx-S_Fig9B_PKA_Signaling-Genes_in_the_Protein_Kinase_A_Signaling_network
Caption: reproducibility (Tables S2, S3, S4, S5, S6, S7, S8, S9, S10, S11, S12, S13, **S14**)  Table S14. Exercise heatmaps, related to Figure 4
Genes (105): ADCY9 ADD1 ADD3 AKAP1 AKAP12 AKAP13 AKAP6 AKAP7 AKAP8 BAD BRAF CAMK2A CAMK2B CAMK2D CAMK2G CHP1 CREB1 CTNNB1 DUSP26 FLNA FLNB FLNC GYS1 H1-1 H1-2 H1-3 ITPR1 LIPE MAP2K1 MAP2K2 MAPK1 MAPK3 MYH2 MYH4 MYL1 MYL11 MYL2 MYLK MYLK2 MYLK3 NFATC1 NFATC2 NFKB1 NOS3 PALM2AKAP2 PDE3A PDE4A PDE4B PDE4D PDE6C PDE8A PGP PHKA2 PHKB PLCB3 PLCL1 PLCL2 PLN PPP1R10 PPP1R11 PPP1R12A PPP1R14A PPP1R14B PPP1R14C PPP1R3A PPP1R3C PPP1R3D PPP1R7 PPP3CA PPP3CB PPP3CC PRKACB PRKAG2 PRKAR1A PRKAR2A PRKAR2B PRKCA PRKCB PRKCD PRKCQ PRKD1 PRKD3 PTPN1 PTPN11 PTPN12 PTPN14 PTPN21 PTPRC PTPRQ PXN PYGB PYGL PYGM RAF1 ROCK2 RYR1 TCF4 TH TIMM50 TNNI1 TNNI2 TNS2 TTN VASP YWHAZ

Column: mmc24.xlsx-Fig7B_6hAm_predictions-id
Caption: S10, S11, S12, S13, S14, S15, S16, S17, S18, S19, S20, S21, S22, S23, **S24**  Table S24. Motifs and predicted kinases identified in all datasets, related to Figure 7
Genes (105): ACTR2 ATM ATR BARD1 BCKDK BRCA1 CAMK2A CAMK2B CAMK4 CDC42BPG CDK1 CDK2 CDK3 CDK4 CDK5 CDK6 CDK7 CILK1 CLK1 CLK2 CLK3 CLK4 CSNK1G1 DAPK1 DAPK2 DAPK3 EIF2AK2 FBXW7 GRK1 GRK2 GRK3 GRK4 GRK5 GRK6 GRK7 HIPK1 HIPK2 MAK MAP2K1 MAP2K2 MAP2K3 MAP2K4 MAP2K5 MAP2K6 MAP2K7 MAP4K4 MAPK1 MAPK10 MAPK11 MAPK12 MAPK13 MAPK14 MAPK3 MAPK7 MAPK8 MAPK9 MCPH1 MDC1 MINK1 MOK MST1 NEK1 NEK11 NEK2 NEK3 NEK4 NLK NRK PAK1 PAK2 PAK3 PAK4 PAK5 PAK6 PAXIP1 PDK2 PIN1 PKD1 PKD2 PRKAA1 PRKAA2 PRKCA PRKCB PRKCG PRKDC ROCK1 ROCK2 RPS6KA1 RPS6KA2 RPS6KA3 RPS6KA6 RPS6KB2 SGK1 SGK2 SGK3 SLK STK10 STK24 STK25 STK26 STK3 TLK1 TLK2 TNIK TTK

Column: mmc24.xlsx-Fig7B_6hAm_filteredpredictions-id; mmc24.xlsx-Fig7B_6hAm_filteredpredictions-Unnamed_14
Caption: S10, S11, S12, S13, S14, S15, S16, S17, S18, S19, S20, S21, S22, S23, **S24**  Table S24. Motifs and predicted kinases identified in all datasets, related to Figure 7
Genes (19): CDK1 CDK5 CLK1 CLK2 CSNK1G1 GRK2 HIPK2 MAPK1 MAPK3 MAPK7 MAPK8 NEK1 PAK1 PKD1 PRKCA PRKCB ROCK1 RPS6KA2 TTK

Column: mmc24.xlsx-Fig7C_24hAm_predictions-id
Caption: S10, S11, S12, S13, S14, S15, S16, S17, S18, S19, S20, S21, S22, S23, **S24**  Table S24. Motifs and predicted kinases identified in all datasets, related to Figure 7
Genes (116): ACTR2 ATM ATR BARD1 BCKDK BMX BRCA1 BTK CAMK2A CAMK2B CAMK4 CDC42BPG CDK1 CDK2 CDK3 CDK4 CDK5 CDK6 CDK7 CILK1 CLK1 CLK2 CLK3 CLK4 CSNK1G1 DAPK1 DAPK2 DAPK3 EIF2AK2 FBXW7 GRK1 GRK2 GRK3 GRK4 GRK5 GRK6 GRK7 HIPK1 HIPK2 ITK MAK MAP2K1 MAP2K2 MAP2K3 MAP2K4 MAP2K5 MAP2K6 MAP2K7 MAP4K4 MAPK1 MAPK10 MAPK11 MAPK12 MAPK13 MAPK14 MAPK3 MAPK7 MAPK8 MAPK9 MCPH1 MDC1 MINK1 MOK MST1 NEK1 NEK11 NEK2 NEK3 NEK4 NLK NRK PAK1 PAK2 PAK3 PAK4 PAK5 PAK6 PAXIP1 PDK2 PIN1 PKD1 PKD2 PRKAA1 PRKAA2 PRKCA PRKCB PRKCG PRKDC PTPN1 PTPN2 PTPN9 PTPRA PTPRE ROCK1 ROCK2 RPS6KA1 RPS6KA2 RPS6KA3 RPS6KA6 RPS6KB2 SGK1 SGK2 SGK3 SHE SLK STK10 STK11 STK24 STK25 STK26 STK3 TLK1 TLK2 TNIK TTK TXK
